Paper: PMC9074338
Gene lists read by software from the paper's tables and supplementary files (Rummagene). Names were converted to human gene symbols, whatever the organism studied; row order is not kept.

Column: 12885_2022_Article_9549.nxml--Gene
Caption: revealed that KIF5C and DPYSL2 had the highest correlation with miR-17a-5p (Fig. 4, Table **6**)  Correlation analysis of target genes of miR-17a-5pKIF5CDPYSL2PEA15SIRPASCAMP5KIAA0513MAP7CD47TPRG1LRAPGEF4GPM6APPP3R1NRIP3TSPAN6ABCA1WEE1BTG3MELKPTTG1CCND1MDKUBE2C
Genes (22): ABCA1, BTG3, CCND1, CD47, DPYSL2, GPM6A, KIAA0513, KIF5C, MAP7, MDK, MELK, NRIP3, PEA15, PPP3R1, PTTG1, RAPGEF4, SCAMP5, SIRPA, TPRG1L, TSPAN6, UBE2C, WEE1
